Paper: PMC12800306
Source: Rummagene, which extracts columns of genes from supplementary tables. Genes are given as human symbols even where the study used another organism, and not in the table's order.

Column: 41531_2025_1227_MOESM1_ESM.pdf-11-PLP1
Genes (12): GPRC5B SPARCL1 SLCO2A1 TMEM63A ITM2A NDRG1 SOX10 SIRT2 EGFL7 PLPP1 ESAM HEG1

Column: 41531_2025_1227_MOESM1_ESM.pdf-11-UGT8
Genes (12): SPARCL1 HEG1 APLP1 ADGRF5 ETS1 NDRG1 MOBP SLCO2A1 SLC24A2 BST2 RNASE1 LARP6
